Paper: PMC10248467
Source: Rummagene, which extracts columns of genes from supplementary tables. Genes are given as human symbols even where the study used another organism, and not in the table's order.

Column: fpsyt-14-1156149.pdf-3-Blood_indicators; fpsyt-14-1156149.nxml--Blood_indicators
Caption: markers, except for IL-10, between the iTBS and sham iTBS groups (p > 0.05; **Table 3**)  Blood indicators before and after real or sham iTBS interventionSham groupEPIIL-10GABA-Aα5DA5-HTBDNFIL-2IL-6IL-9GABA
Genes (6): TFPI, IL9, IL10, IL6, BDNF, IL2
